Paper: PMC12173229
Gene lists read by software from the paper's tables and supplementary files (Rummagene). Names were converted to human gene symbols, whatever the organism studied; row order is not kept.

Column: pone.0326029.s002.xlsx-Sheet1-Supplementary_Table_S1_Primer_Sequences
Genes (5): GAPDH, ULK1, ATG5, MAP1LC3B, BECN1
